Gene lists read by software from the paper's tables and supplementary files (Rummagene). Names were converted to human gene symbols, whatever the organism studied; row order is not kept.

Genes (1309): IKBKE CASS4 ATL3 SMARCA5 FYTTD1 SMOX MEPCE N4BP2L1 RET SNRK PRAG1 NFAT5 HIC2 DNAJC1 SLC39A8 ZNF555 IFI35 ZEB2 TRIM27 DHX58 TSPYL5 GBP3 TRIM5 WDR89 CCND3 TRANK1 NAMPT DIP2B ZNF623 CCDC186 WHAMM ANGPTL4 NFKBIZ RAD9A CH25H SLK ANGPTL1 BROX ZNF441 KCTD7 HLA-C PER2 BHLHE40 ARF6 RAPH1 MAD2L1BP RNF19A SLC7A6OS RORB CNNM2 TMEM51 CMTR1 RIPK4 TRIM21 SAP130 DNASE2 CTNNBL1 CXorf38 MED22 NTF3 LRIG3 ANKRD54 KLF11 ELF1 FLRT3 ZNF689 GLI3 NLRC5 ITPRIP LIMA1 PANX1 FGF2 AFF4 MIDN SLC15A3 ACTR8 CXCL10 CYFIP2 GATA2 VASP RNF122 FST PHACTR4 CPED1 SNX6 ZNF649 RGS3 COA7 HPSE SLC20A1 DEPP1 LGMN LFNG EPHA4 ZNF615 STK24 RIPK1 NFE2L3 P2RX7 CNP CD276 JAK2 MTHFR GNG5 CCDC9B RIPK2 NEDD9 ZNF550 QKI TEF SH3GLB1 TRAFD1 STK32A AKAP8L DPF2 PIK3R3 HSCB IFIT1 ZNF584 RIGI MSTO1 CD47 WWTR1 PLEKHO1 ATP10D MECOM CCN2 RDH14 TCEA1 XBP1 LRP10 PSORS1C1 APOBEC3F RFK EIF2AK3 PDZD2 SPATA18 NXT1 PELI1 SLC2A12 HTATIP2 HAPLN3 ARL9 SH3KBP1 CCL5 ARL4D IL6 NEDD1 IQCJ-SCHIP1 HOMER1 URB2 MAST3 TNFSF15 PLSCR4 ZBTB33 TNKS2 GNB4 IFITM2 RP2 AEN ZNF786 CCDC6 BBC3 DDX52 BLTP3A RBM4B FGF9 GDF15 RNF149 PRSS23 GLRX LRRC3 ZNF710 TNFAIP8 HINT3 PLSCR1 HK2 CD55 ZNF329 ZBTB21 SLC16A4 UBE2D3 ZNF641 RUBCN DAB2IP RGS2 EFNB2 PRXL2C KLF9 TWNK SCAMP1 NR2F2 B2M E2F7 FRAT2 HLA-B CXCL9 ID4 RBFOX2 RAB3GAP1 PARP9 MXD1 GPATCH11 HOXA11 ALKBH5 RAB24 APOD CCL8 CFLAR IFIH1 CBX4 WWC3 ZFP69B TSC22D3 MRGBP ADAMTS15 NMI PKDCC PLA2G4A ZNF3 CWC25 OAS3 MIIP USP22 SCARB2 HMGB2 ZCCHC2 MYCT1 LRCH2 MX1 STING1 HPS3 CES2 CERT1 SLC18B1 TOB1 TIGD5 UNC93B1 GCNT4 FZD8 ZBED5 RNF31 NUP62 CCDC8 ADAMTS1 TENT2 PITX2 IFITM1 TCN2 RNF24 GBP5 TAP2 STOM ZNF629 CASP10 MID2 TFAP2A PTGER4 LRRC75A IRF9 HIP1R ARRDC4 KLF16 ZC3HAV1 NEMP1 ZNF879 CPA4 SGK1 ZNF132 TXNIP MAP4K3 PRKCD APOBEC3G CYP1B1 TRAF3IP2 FEN1 SUSD6 LIFR BET1L SH3RF1 CCNF ZNF691 CHAMP1 HLA-E RMI2 CCNA2 MEAK7 KLF14 TEP1 BORCS6 ACKR4 MORC3 IL15 APOL6 ANTXR2 SLC30A4 STAMBPL1 MIS18BP1 ZFHX3 KAZN PLAUR RFTN2 PDP1 LAP3 WARS1 ATOH8 RPS6KC1 ZBTB42 NCOA7 SPDL1 ARLN KCNS2 CHSY1 SAMD9 ARL6IP6 PLEKHA4 PCDH17 CEP95 ZNF587B BTN3A1 ARHGAP20 GPD2 ADAMTS9 RANBP6 ITPRIPL2 ZNF436 GBP2 LMO2 PIK3AP1 CHRNB1 CAVIN2 TANC1 PCGF5 SLC38A6 BTG3 CARD16 FHDC1 KLHDC7B BATF2 KLHL29 RIPOR2 VANGL1 ABHD10 HEXIM1 SOAT1 ZFP37 HAS2 MAT2A LNPEP TRIM14 UACA SOX4 MX2 PSMA4 SYNPO2 MOV10 TRIM26 AP5B1 GRINA LRATD2 SOCS6 MEF2D SCO2 PTGR3 BTN3A3 PHF13 DSEL TGIF1 MVK ATXN1L ZNF518B WDCP PPM1D LBR RICTOR ARL5B EPHA2 SPTBN5 RAB8B SCML1 NECTIN2 RUNX1T1 SIAH2 MR1 PRKD2 RGL1 ACOT2 NUDCD1 AMPD2 GAL3ST4 UBE2Z TMEM123 CCNL1 THAP3 MAB21L1 EEIG1 DUSP16 ADAR CEP85 TSPYL4 EHD1 SOCS1 PXK ZNF891 CDKN2AIP NFIX ELK4 GTPBP2 LIPA YBX3 KBTBD6 ZNF331 IL22RA1 CSTF3 ZFP1 ZNF229 CEP68 NET1 F2RL2 KDM5B PSMB10 MSX1 TMX1 USP43 PHETA2 CD274 GLCCI1 TMEM62 TSC22D4 C3orf38 CASP1 KIAA1755 FNDC3A FLCN SNX3 TRAPPC3L ZFAND5 SMAD4 GCA RIOX2 SH3PXD2B TRIM25 APOL3 EEF2K DEDD2 DUSP5 HERC6 RASGRP3 LRRC8A PRRG1 USF1 SYNM ADAM17 KCTD21 CGGBP1 APOL2 AFF1 GJD3 LY6E TMEM171 PRKX DUSP4 MT1X XAF1 ZNF778 ARID5A PPIL1 CISD1 AKAP5 GMPR GBP7 ING1 THEMIS2 ZCCHC14 IPPK GCNT1 ZNF107 KCTD12 ADPRS CFB RNASEL ZNF224 INHBB DNAJA1 FAM76B DDX3X OAS2 HDX ZNF467 USP33 LZTS2 CLPX TENT5A FAM107A KDSR CLDN14 GASK1B EREG MAPK7 IDO1 IFFO2 ARHGAP27 NCOA3 PROCR COBLL1 B3GALNT1 ANKRD50 TTLL4 TXLNA PSMB9 RSPO3 PARP4 RAB9A ETS2 FAM53C INKA1 FEM1C TNFSF13B SRSF6 IFIT5 ZFYVE26 ANKIB1 FGF5 CD7 KLF6 OSMR LNX2 SFT2D3 RNF113A C17orf107 NUAK1 TRIM69 NFYA AMD1 UBL4A DYNLL2 BCL9L ELMO2 DOK1 PABIR3 ZNF773 AGRN DDIT4 SFT2D2 RXFP1 MYD88 RNF213 ARHGAP21 LRRN3 CDC25B MCL1 RNF144B IRF2BPL GALNT3 SETDB2 UBE2L6 S1PR3 H3-3B NOCT PHF23 RASEF SNAI1 NFXL1 RBMXL1 TBX2 SOD2 GPBP1 DDB2 WDR3 SNAI2 CNST SEMA4C OPTN TNFAIP3 ZKSCAN1 INTS12 MED25 PCMTD1 RRAGC CCSAP TEK LARP6 MASTL IFI27 BTN3A2 HLA-F BATF3 RUNX3 RNF114 NEU3 PNPT1 C5orf15 GCH1 PML USP18 PPP3CC CSTF1 GTF2B ARL4A OSGIN2 ZBED8 IFIT2 TGM1 TMEM63B RAB29 XKR8 KIAA0040 C11orf96 CDC73 TMBIM1 XIAP OSBPL3 DACT1 RPRD2 CTCF NKX3-1 UBXN2A CALCOCO2 PAX3 CSRNP2 VAMP5 SYVN1 SLC46A1 EIF1AD PAQR7 EPM2AIP1 ADGRL2 AMOTL2 SRSF5 FHL3 IGSF8 ABL2 IFNB1 CARD10 BMPR1A ABRAXAS1 SOS1 IL4I1 ZNF551 SLC1A5 LGALS8 CSNK1G1 CHPT1 IL21R ASPHD2 NR4A3 CIMAP1B RFX5 ZNF48 ANXA2R RBCK1 RHOB CLEC2B IL15RA CARD6 OGFR TTC39B TMEM65 PARP12 POLR1C GPAM ZNFX1 ZNF217 CAMK2N1 ZNF154 KCNE4 WASHC4 GZF1 SLC12A7 DNPEP CXXC5 KANSL1L TCF4 CASP4 NCF2 ZNF398 RIOK2 PNRC1 NRP2 ZNF16 PLPPR4 ADAP1 STARD5 FBXO6 TRIM65 EPHB3 KBTBD2 HMG20A CSKMT SPTY2D1 ARRDC3 CREBRF DSTYK ENDOD1 SAMD9L C1GALT1C1 CYTH1 NOD1 MOB3C ZC3H12C NCOA2 ZNF268 BMF CTDSPL2 ZFP62 BRF2 MEF2C ZNF618 ISG15 FAM167A KRT34 UBA7 RNF152 GRIP2 USP42 BST2 ASAH2B CHSY3 CDKN2C ANGEL2 GTPBP1 SAV1 IFIT3 ELFN1 SLC12A6 PSME1 SLC31A2 BACH1 FAM76A OASL LGALS3BP SLFN12 SMIM14 MYO6 HELZ2 SLC71A1 B3GNT8 AMBRA1 RBM12 NT5E TMEM47 ZNF267 IL18BP IL7R CMPK2 ZNF668 AOX1 KRT17 LDAF1 WDR25 KIF5C TGIF2 AIDA BAHD1 ZNF568 GTF3C4 ANKZF1 AVPI1 SAMD4A BAMBI AZI2 KLF4 USP6NL CUEDC1 NUB1 REV3L CFH PALMD KCNQ5 TESK2 IMP3 PATL1 PTGIR TSPYL2 PLIN2 RHBDF2 KANK2 LACTB HERC5 MAP2K6 DEK PI4K2B ZKSCAN7 NFIL3 RTL6 ALKBH8 MAP3K8 HOXD13 NRG1 RAB20 PLEKHF2 PATZ1 SIX1 PLAAT4 ZBTB1 BCL2L13 ETV3 SIX5 RCBTB1 WEE1 THSD1 GSDMD BLZF1 TLK2 GIMAP2 SMAD1 SDCBP ZNF561 IFI6 MYCBP2 PMP22 FAM222B TEC PNRC2 MICA CBR1 CAMKK1 SIGIRR PSME2 TRAM2 RBM47 KCNK6 CSF1 NUAK2 DCP1A APOL4 SLC1A3 YEATS2 C3orf52 RRS1 TNFSF10 SLC25A28 TADA1 TNFRSF21 MAT2B INSYN2B GBP1 CYBC1 ADRA1D SSH2 PMAIP1 ABTB2 TLR4 DLC1 PCF11 IRAK1 CDC14B ZNF385A TMED5 B3GNT2 RBM24 IKZF2 CRCP PLCB4 SERTAD1 ZNF134 ID2 ODC1 TBX15 CCL2 SYNJ2BP PDE4B RTP4 GPR161 PROX1 ENTREP3 LOXL3 RBMS2 ARID4A SATB1 NR4A2 MAP4K5 TMEM60 GNA13 KMT2E BMP4 ZNF624 CBR3 MCUB FAM111A LPAR6 XPR1 ZNF844 SPATS2L PNN IRF2BP2 C8orf58 CORO6 ADO RGS16 CEACAM1 VCPIP1 RHOBTB1 PPP1R3C RGS20 ZNF416 MTA2 SLC6A9 ZNF503 SETD1B ANGPTL2 ITGA2 INAFM2 TAF8 TYSND1 HES4 MFSD12 RHOBTB2 ACVR2A KLF2 BAZ2A TINF2 MMAA TENT4B AMMECR1 EDN1 KBTBD7 TEAD2 BIRC3 STX11 SP110 ZBTB43 CDR2 PARP14 RNF168 SLC26A11 JMJD4 MARCHF5 IMP4 IRS2 BCL10 SYNE3 MAP3K1 PLEKHF1 FLI1 EIF2AK2 MLLT3 LGALS9 PELO ARL8B ZNF337 NRBF2 MORC2 SMCHD1 SRSF8 TNFRSF8 MAST4 SQOR FMR1 MAMLD1 KDM6A IRF1 RCAN1 PHF11 H1-0 CGAS DDX60 MED13L DDX60L GREM1 ASB8 JADE2 DEDD ZNF526 CDKN1A ZNF365 CPT1A TBX3 PCNA TMEM219 ZNF608 SH2D5 IFNAR2 IPMK CHMP5 BCL2L11 CMYA5 PLAU TMEM140 GRN RHEBL1 TAPBP YTHDC1 MARVELD3 CHRM2 KTI12 TRIM32 VEGFC ACSL3 FOXF1 KDM6B ENY2 UTP23 DNMT3B PARP10 SLC37A3 CALHM6 NEURL3 GLUL CLDN23 PTGS2 CYLD ETV7 JRKL TMTC1 CDH8 PIK3CA STK3 N4BP1 AKAP7 HILPDA ZFP36L2 PPM1K HFE AP4B1 VCAM1 POP1 MDM2 IFI44L ZNF671 PHF12 MN1 SLC25A30 SLC25A25 NOP56 MRPS6 DYNC1H1 LCMT2 POR PPA1 DCLRE1B BTN2A1 TOE1 SEMA4D ATF3 STOML1 CCNJ CCL26 TBC1D9 SRSF7 NOTCH1 STAT1 RUSC1 CASP7 LRCH1 PRDM8 ANKFY1 SURF6 MTMR10 TICAM1 C21orf91 CD2AP POLR1E SACK1G ADAMTS5 RNF217 DGKH TENT4A PLEKHG4B BAG1 BACE2 HOXD10 NDUFC1 KDM3A MEGF9 PGF B4GALT5 IRF7 ADNP DUSP7 SEMA3D PRKD1 TMEM87A ATXN7 PPP2R2A CCDC71 PPRC1 ARMCX1 FCHSD1 KLHL38 STX3 PHC2 ZHX1 STX12 PXDC1 RNF19B C3AR1 KCNS3 ABHD12 ALX3 DLL1 CSRNP1 CPEB3 RORA OTUD4 RBPJ NOP58 SHROOM4 RGS4 WDR5B CACNA1A BCOR OAS1 AHR SHOX2 ELP5 TET2 CCDC117 RBBP6 IFI44 TNFAIP6 FAS EBF3 PABPC4L FHOD1 CPEB2 ZMYND15 SP100 SLC8B1 JRK SHFL EHD4 ZNF30 B3GALT2 SSTR2 SRSF3 STK17B AJUBA LUZP1 TNFRSF10B ZSCAN2 USP28 MAN1A1 SLFN11 CD164 BIRC2 LMO4 POLA2 AUTS2 GPCPD1 POGLUT3 RTL10 C4orf33 LRRTM2 RRM2B KANSL2 PSMA3 GEMIN4 RSBN1L C6orf62 C5orf22 PSMB8 TET1 CHD4 SLC5A3 JMJD6 PGM2L1 RASD2 VEZF1 AKIRIN2 IRF2 MAFK HS3ST3B1 BMPR2 ZNF142 MAML3 TM9SF2 NPC1 TSPAN5 GBP4 CCNYL1 TRIM59 ATP6V1B2 SPSB1 DTX3L NBN DENND3 NT5C3A JAG1 ESCO1 SAMHD1 ZNF785 CDCA8 NCEH1 CYREN ELF4 FZD4 CAMK2D CEBPB ERF TMEM229B CTSS NUMBL PRR15 ZBTB14 WTAP ELOVL6 XRN1 SAT1 BRCA2 ACTN2 CXCL16 TRIM56 GSPT2 GNAQ CCDC137 MYO1E CCDC51 NUDT18 GLIS2 TNFRSF10D SPTLC2 TTC38 SUOX ALDH1B1 TAP1 GOLM1 KNOP1 TMEM216 RND3 RBM43 PPP4R4 VSIG10L STAT2 TSKU NAPA AVIL AGTRAP NAGK APOL1 FZD5 PPP1R15A SNX2 SRGAP2 CELF2 IFITM3 SKIDA1 SPAG9 SLFN5 POGK METTL8 TRIM22 ERAP2 TMT1A BAZ1A RAB30 SLC44A1 DZIP1L TOP1 BCL6 TLR3 ZNF587 KCTD11 TDRD7 MLKL MAFB CTDSP2 RSAD2 FBXO32 MAP4K4 CIITA MTMR11 TYMP LAMP1 AIM2 GPR180 ISG20 POPDC1 ATF5 MLLT6 TLK1 MAFG TMEM177 SERPINB9 FAM53A CD38 STARD4 CDK20 BRIP1 CDKN2D UBTF EPSTI1 TMEM109 IFI16 SNX27 RELA S1PR2 TOR1AIP1 SECTM1 REC8 SP140L SOX13 SPATA13 RAPGEF2 BTG1 SEMA7A STAG2 MICB TRIM38 ZNF251 NLE1 CXCL11 MID1 HLA-A CALHM5 POLR3H ADGRL4 MEX3B ZNF616
Column: elife-49551-supp1.xlsx-Control_siRNA-gene
Caption: (>4 fold) by dsDNA was reduced by depleting either TIF-IA or UBF (Figure 5E; **Supplementary file 1**)  List of genes induced by dsDNA in NHDFs treated with non-silencing siRNA, TIF-IA siRNA, or UBF siRNA

Paper: PMC6934380
